Paper: PMC9125930
Gene lists read by software from the paper's tables and supplementary files (Rummagene). Names were converted to human gene symbols, whatever the organism studied; row order is not kept.

Column: 12967_2022_3441_MOESM4_ESM.docx-0-Gene_Name
Caption: (27 for ALS vs Baseline; 9 for CARL vs ALS) (see also Additional file **4**)  Additional file 4: Table S2. Proteins revealing a significant abundance change for multigroup limma analysis. The table displays all proteins which revealed a significant abundance change in the statistical analysis. It includes adjusted p-values and UniProt IDs
Genes (34): ACTC1, ALB, ALDOB, APOA4, APOB, APOH, ATRN, C5, CA1, CA2, CLU, COL2A1, CPB2, F13A1, FABP1, FGA, FGB, FGG, FN1, HABP2, HBB, HRG, HSPG2, MB, NUCB1, PGK1, PLG, POSTN, PRDX2, QSOX1, SCGB1A1, SCN2A, SOD1, VTN
